Paper: PMC6278142
Gene lists read by software from the paper's tables and supplementary files (Rummagene). Names were converted to human gene symbols, whatever the organism studied; row order is not kept.

Column: 12881_2018_718_MOESM1_ESM.docx-0-Nearest_gene_s
Caption: Fifteen SNPs or proxies (r2 > 0.90, D’ = **1**)  Genotyped birth weight, BMI and T2DM-associated SNPs included in analyses. Effect sizes are presented as β-values for birth weight (in grams) and adult BMI (change in BMI), or as an OR for adult risk of T2DM. SNP: single nucleotide polymorphism, T2DM: type 2 diabetes mellitus. (DOCX 580 kb)
Genes (33): FTO, SEC16B, THADA, NOTCH2, IRS1, PPARG, NEGR1, PRKD1, TCF7L2, IGF2BP2, TMEM18, KCNJ11, BDNF, CDKAL1, TFAP2B, ARAP1, SLC39A8, HMGA2, SLC30A8, PTCH1, RASA2, INS-IGF2, ATAD2B, MC4R, NT5C2, SREBF2, EPAS1, IGF1, DUSP9, ADCY5, CILP2, ADRB1, MLXIPL
